Gene lists read by software from the paper's tables and supplementary files (Rummagene). Names were converted to human gene symbols, whatever the organism studied; row order is not kept.

Genes (9): MZT2A, DNASE1L3, CTLA4, CA9, RUNX1, IDO1, PDCD1LG2, C1QC, CD274
Column: v1.xml-Table_1-Biomarker

Genes (5): CD274, TIGIT, IDO1, CTLA4, CD70
Column: v1.xml-Table_3-Target

Paper: PMC13762477
